Gene lists read by software from the paper's tables and supplementary files (Rummagene). Names were converted to human gene symbols, whatever the organism studied; row order is not kept.

Genes (690): UQCRC2, STRN, MFGE8, TBL2, RAB14, MT-CO2, SDHB, ILF2, TIMM9, SRSF5, VWA5A, CLIC4, AHCY, HNRNPD, PYCR2, BST2, LRP1, DCTN2, ALDOA, P3H1, P4HA1, CAP1, CRYAB, RHOG, CASK, LMAN1, GATD3, ASPH, COPS4, KPNB1, RAB3B, ANXA11, FUBP1, VAMP2, ADPGK, CYB5A, VCAM1, MAP1A, PLOD2, MIA3, HDGF, MYH9, ABCD2, NME2, HNRNPF, FBN1, APOA1, PPP1CB, RAB5A, VASP, RAB1B, CDC42, MATR3, MYH7, DDX46, HK2, MMP2, TIMM10, LARP7, NCAM1, PDP1, EIF3C, IDH3G, CLCC1, VAT1, SDHA, TMED7, TRA2A, TOMM40, LASP1, HSD17B10, CSRP1, DDX3X, RBM39, SRPRB, PRDX1, RAP2C, GCSH, ESYT1, RBBP4, SNRPD3, U2AF2, AHSG, TMED9, UQCRC1, DBNL, POLR2A, RTN4, SAFB, RAB7A, COPB2, TIMM13, MMGT1, DDAH1, SPTBN1, RAB10, BOLA1, MTA2, ANXA6, ASAH1, EFHD2, HEXB, REEP5, MYCBP, HMGCL, MLEC, TIMM50, AP2M1, SF3A3, ALDH2, PSPC1, CLPP, SRRM2, GRSF1, CSN2, HNRNPM, TLN2, SF3B2, SNX2, PON2, RBM14, PTK7, ELAVL1, HM13, MYOF, TIMM44, BPNT2, TNNI3, STX4, SF3A1, VAMP3, STBD1, ETFA, RPL14, APOA2, MYADM, PSMD1, WDR1, ACAD9, SFPQ, MAP1B, SACM1L, CPT1C, CCT6A, GPX7, RRBP1, FKBP9, EWSR1, ENAH, DNPEP, GOLT1B, AP1B1, ANXA5, PPIA, VAPB, PRMT1, PPIB, KIFAP3, PRDX3, CRIP2, SLMAP, TYRP1, HSPA5, RAP2A, ALCAM, PEX14, NIT2, PRDX2, CASQ2, PSMD4, TAP1, POMC, NASP, TXNL1, ATP6V0A1, TLN1, STOM, SRSF2, EEF1G, ALYREF, SEC13, MYEF2, P3H3, GYS1, PIN1, ACTN4, HSPA9, FLNC, PMPCB, DDX4, MCCC2, FLOT1, NDRG1, VLDLR, CLYBL, TMED2, COQ3, ALDOC, EIF3B, B3GALT4, SUMF2, DDOST, ACBD3, RAB31, ALDH18A1, LGMN, ALG5, ACOT2, PAFAH1B1, PDIA4, ETFB, PSMD7, CBX3, MYH6, QDPR, ATP5ME, SSBP1, SCN2A, LETM1, PRDX5, ENPP1, CHMP6, RRAS2, COX5A, CTBP1, SET, CALU, CELF1, COX5B, TPD52L2, KHSRP, PPT1, OS9, TPM3, FARP1, NID2, FXR2, PTMA, GSTP1, PHGDH, AKAP5, PDIA3, NT5C3A, ILF3, CD81, IVD, NECTIN2, AP2A2, CMC2, PRPF19, RAB21, DYSF, CYCS, PRRC1, RAP1B, HINT2, RAB3A, VDAC3, TAP2, CD59, ATP5PD, MYL4, TNS2, BASP1, RAC1, SYNPO, P4HA2, CCAR2, ESYT2, HADHB, LTBP2, LDHA, MCL1, PPP1R3A, PHB2, SAR1A, RTN3, HSDL2, CALD1, NUP93, ARL8B, SEPTIN9, AUP1, DDX1, DLD, NONO, RCN3, STAT3, FLOT2, PTGFRN, AGPS, EEA1, TPP1, MCM3, MYL6, MVP, MESD, ACAT1, ZFR, MRC2, PSMD2, RAB4B, XIRP1, NOLC1, PABPC1, CBX1, YIF1B, TRIM28, NUDT9, HYOU1, PPP1CA, PTBP1, SRSF3, NENF, FUS, PGAM1, CISD1, SMPX, ATP5PO, KTN1, ATP5PF, SCPEP1, HMGB2, G3BP1, HUWE1, STAT1, BCAP31, TOR1A, ERO1A, GNAI3, NUP54, FAHD1, AIFM1, CNPY2, IDH3A, HSPA8, LMAN2, MYOZ2, PCCB, DDX42, MYL9, CRTAP, GSTZ1, CHCHD4, GNAQ, RPN1, COQ7, APMAP, CENPU, CNN2, SNX1, PRDX6, DDX17, OPA1, RPN2, ERAP1, MCAM, ZYX, HIBCH, BAX, SUPT5H, GNAI2, GAA, ANXA1, HNRNPU, PGAM2, TOMM22, CAV1, HNRNPC, ICAM1, IKBIP, RAB5C, RAB6A, NPM1, CMC1, TNNC1, PGK1, BCAT2, CNN3, SND1, PPIF, COQ9, POFUT4, GANAB, RAB18, FKBP7, CLINT1, STRN3, DCTN1, ACTB, GATM, EMD, CPT1A, DDAH2, HMOX1, RBM3, SGTA, FIS1, PEBP1, CR1L, PHB1, CKAP4, SCFD1, QKI, AAK1, DPP7, MTDH, DHRS4, MANF, MSH2, RNPS1, TPM1, PML, ACADM, DEK, SF3B3, LAMC1, SRSF1, HMOX2, DLG1, C1QBP, LDB3, MXRA7, ACSF2, NFS1, FAF2, NSF, PPTC7, TPR, PDIA6, EIF3A, EEF1D, NCLN, STX6, HK1, FLNB, IRGM, GPD1L, CALR, CDC5L, AQP1, DDX5, TPM4, FUBP3, ACADL, OGDHL, NRP1, CTSA, DHX9, EEF2, ARPC5, CHP1, GNAO1, STRAP, IDH3B, ENPP3, RALY, INF2, YAP1, TNS3, HDAC2, SNRPD2, GRN, BDH1, LAMB1, ERP29, TSFM, DTNA, SDF2, ARCN1, ATP5MG, ALDH5A1, GNA11, MCCC1, LMNB1, RALB, NID1, PLAUR, GLRX5, RAB5B, COQ8A, OAT, HNRNPK, TPT1, PSMD3, SNX3, PTGIS, KIF5B, POLDIP3, CNBP, FABP5, ISCU, CD47, HBB, FXR1, VAPA, EIF3D, TOR3A, VNN1, HMGB1, CSDE1, GNA13, P3H4, NUCB2, TMED4, ERP44, CDH11, HNRNPR, STX12, STX7, EEF1A1, MGP, GNS, PCBP1, C6orf58, PURB, MYL3, PUF60, NOP58, BLOC1S1, IGF2R, RRAS, HNRNPL, SEC62, TRA2B, TGM2, PREP, CYB5B, ERH, PLOD3, LDHB, RGS11, KRT8, PALM2AKAP2, VPS35, LUC7L, PDPR, TNNT2, SRSF7, FAM3C, ANXA2, TNNI1, MAP4, NRP2, TKT, APOC3, NUP98, JAM3, SORBS3, RHOC, ACSL1, CSN3, SF3A2, LAMB2, FSTL1, TRAP1, NOMO1, DDX21, DKC1, ARF4, AMD1, MYO1C, TFRC, NPTN, CARF, TPM2, DHX15, FHL2, P4HB, NOP56, CAPZB, SELENOF, MACF1, RAP1A, PALLD, VDAC1, VDAC2, GFM1, LAMP1, PLRG1, ARF1, CDV3, TIMM8B, UBC, CDC37, RHOA, CPT2, NFU1, SF3B1, NUP35, TMX4, CPSF6, PCBP2, CAVIN1, EPN1, PCCA, FLNA, NUCB1, BTAF1, DNM2, RCN2, MFAP1, UNC5B, CSPG4, NCEH1, GPD2, RAB23, NUP50, ACADS, DUT, ACAD8, HADHA, CHTOP, PLOD1, RALA, ANXA7, RBBP7, FKBP8, GPX1, SAE1, SRRT, APOD, BAG3, PSME1, HIP1, SERPINA1, ACTN1, PLEC, SYNC, CD44, PPIC, HEBP1, GNAS, PRDX4, PARVA, TUFM, FN1, CIRBP, ECI2, SPAG1, SLC44A2, SNTB2, HSPB1, PGS1, NEXN, RAB2A, MYH10, NUCKS1, VWA8, PPP1R12A, PURA, ACTN2, UQCRB, CCAR1, SARDH, TMX1, COMT, LPP, TMX3, RAB8A, SART3, GCDH, DECR1, ARF6, PA2G4, FDX1, ANXA4, HEXA, EEF1B2, SRSF6, HTRA1, ASPG, SKP1, ECH1, ISCA2, UBA1, EPN2, RAN, RAB2B, RCN1, SCP2, ARL1, APOE, ATP7A, RAB1A, CNN1, ARPC3, NEDD4, ECI1, ETHE1
Column: 41467_2020_14349_MOESM3_ESM.xlsx-Suppl_Fig_1b-Dysregulated_proteins_after_miR-132_overexpression

Paper: PMC6994493
